Paper: PMC5563101
Source: Rummagene, which extracts columns of genes from supplementary tables. Genes are given as human symbols even where the study used another organism, and not in the table's order.

Column: APJCP-18-201.nxml--Genes; APJCP-18-201.nxml--Unnamed_0
Caption: statistical evaluation of cases between smoking habits. These results are shown in Table 2, **Table 3**  HRAS. CCND1. CCND3. STAT3. FGFR1 and FAS Genes Expression of Values and Statistical Evaluation of Cases between Smoking HabitstHRASCCND1CCND3STAT3FGFR1FAS
Genes (6): CCND3 HRAS STAT3 FGFR1 CCND1 FAS
